Paper: PMC13789562
Gene lists read by software from the paper's tables and supplementary files (Rummagene). Names were converted to human gene symbols, whatever the organism studied; row order is not kept.

Column: ADVS-9999-e78809-s001.pdf-0-Gene
Genes (17): ARG1, CCL3, CCL4, CD274, CD86, CXCL1, CXCL2, CXCL5, GAPDH, ICAM1, IDO1, IL6, MRC1, MT-CO2, PDCD1LG2, PTGES, TNFAIP6
